Paper: PMC5613226
Source: Rummagene, which extracts columns of genes from supplementary tables. Genes are given as human symbols even where the study used another organism, and not in the table's order.

Column: Table1.docx-1-MRP
Caption: subsequent years. The follow-up rates for 11 visit years are provided in Supplementary Table **S1**  Click here for additional data file
Genes (78): DAP3, KGD4, MRPL1, MRPL10, MRPL11, MRPL12, MRPL13, MRPL14, MRPL15, MRPL16, MRPL17, MRPL18, MRPL19, MRPL2, MRPL20, MRPL21, MRPL22, MRPL23, MRPL24, MRPL27, MRPL28, MRPL3, MRPL30, MRPL32, MRPL33, MRPL34, MRPL35, MRPL36, MRPL37, MRPL38, MRPL39, MRPL4, MRPL40, MRPL41, MRPL42, MRPL43, MRPL44, MRPL45, MRPL46, MRPL47, MRPL48, MRPL49, MRPL50, MRPL51, MRPL52, MRPL53, MRPL54, MRPL55, MRPL57, MRPL9, MRPS10, MRPS11, MRPS12, MRPS14, MRPS15, MRPS16, MRPS17, MRPS18A, MRPS18B, MRPS18C, MRPS2, MRPS21, MRPS22, MRPS23, MRPS24, MRPS25, MRPS26, MRPS27, MRPS28, MRPS30, MRPS31, MRPS33, MRPS34, MRPS35, MRPS5, MRPS6, MRPS7, MRPS9

Column: DataSheet1.XLSX-SNP-level-Unnamed_7
Caption: list of SNPs and associated quality scores and statistics are provided in Supplementary Data **S1**  Click here for additional data file
Genes (79): APOE, DAP3, KGD4, MRPL1, MRPL10, MRPL11, MRPL12, MRPL13, MRPL14, MRPL15, MRPL16, MRPL17, MRPL18, MRPL19, MRPL2, MRPL20, MRPL21, MRPL22, MRPL23, MRPL24, MRPL27, MRPL28, MRPL3, MRPL30, MRPL32, MRPL33, MRPL34, MRPL35, MRPL36, MRPL37, MRPL38, MRPL39, MRPL4, MRPL40, MRPL41, MRPL42, MRPL43, MRPL44, MRPL45, MRPL46, MRPL47, MRPL48, MRPL49, MRPL50, MRPL51, MRPL52, MRPL53, MRPL54, MRPL55, MRPL57, MRPL9, MRPS10, MRPS11, MRPS12, MRPS14, MRPS15, MRPS16, MRPS17, MRPS18A, MRPS18B, MRPS18C, MRPS2, MRPS21, MRPS22, MRPS23, MRPS24, MRPS25, MRPS26, MRPS27, MRPS28, MRPS30, MRPS31, MRPS33, MRPS34, MRPS35, MRPS5, MRPS6, MRPS7, MRPS9

Column: fgene-08-00127.nxml--MRP
Caption: model 1 and model 2 approach for cognitive aging. Two SNPs in LD in MRPL2**3**  MRP genes ranked by minimum p-values and gene level association with cognitive agingMRPL23MRPL48MRPL18MRPS27MRPS12MRPS30MRPL47MRPL55MRPL1MRPS10MRPL46MRPS9MRPS22MRPL28MRPS36MRPL2MRPS15MRPL22MRPL13MRPL3MRPL43MRPL32MRPL4MRPS5MRPL50MRPS18ADAP3MRPL27MRPS28MRPS31MRPS35MRPS6MRPS14
Genes (33): DAP3, KGD4, MRPL1, MRPL13, MRPL18, MRPL2, MRPL22, MRPL23, MRPL27, MRPL28, MRPL3, MRPL32, MRPL4, MRPL43, MRPL46, MRPL47, MRPL48, MRPL50, MRPL55, MRPS10, MRPS12, MRPS14, MRPS15, MRPS18A, MRPS22, MRPS27, MRPS28, MRPS30, MRPS31, MRPS35, MRPS5, MRPS6, MRPS9
